Paper: PMC8245514
Source: Rummagene, which extracts columns of genes from supplementary tables. Genes are given as human symbols even where the study used another organism, and not in the table's order.

Column: 41467_2021_24391_MOESM4_ESM.xlsx-D868N_vs_D868D-De-regulated_expressed_genes_D868N_vs_D868D_NPCs_FDR_0_1
Caption: NPCs displayed massive transcriptomic changes with thousands of transcripts both up- and downregulated after SETBP**1**  Dataset 1
Genes (2187): C7orf25, CRYBB2, BRWD1, THAP2, GLRX2, ZSCAN16, MED30, ZFAND1, KCNB1, SCN3A, DNAJC24, CCDC90B, OSBPL9, DNAJC2, CILK1, KLHL32, ZNG1A, ANKRD12, RAB30, FAM13A, IMMP1L, MRPL18, SEMA3F, LASP1NB, TSPAN7, ZNF583, CIP2A, COIL, ABHD5, CIBAR1, CEP295, POFUT3, ERCC6L2, GALNT13, CEP128, PTPRK, EXPH5, SLC10A7, TMEM260, POLR3C, ZCRB1, RGPD3, KCTD8, SENP1, GTF2E2, AKAP9, ZNF570, RBFOX1, DDHD2, IL1RAPL1, CNTN3, RFC3, UTP23, PSMA1, SV2C, GRAMD1C, SCD5, DNAH11, ZNF227, FRA10AC1, CWC15, HEATR4, NAPB, HACE1, ATF1, NUDT11, STC1, MSMO1, ZFP69B, CENPN, DHX15, MCM9, RAB35, ACSL6, BBS10, DTWD2, FAM76B, BMI1, NMU, C5orf22, MYSM1, TFAM, DNM3, SIRT4, ARHGAP8, C5orf47, RGR, RWDD1, RBBP4, VPS50, CCDC112, SELENOK, SCAI, COMMD10, PRPF39, NEK2, ZNF519, ABHD10, HECA, H4C15, ADAMTS20, RASA2, MPC2, OSTCP2, ATG5, LCP1, ATG4C, PLA2G3, PTPN20, PLIN2, DDX59, H2AC20, KANK4, MAP4K3, ATP23, OSTM1, GRIP1, SLCO4C1, ARL15, TNPO1, LRP6, HHAT, CHCHD7, POTEE, TBC1D32, ZNF222, MTTP, ARL3, FANCB, LIN54, FRG1, FBXO9, PARP8, PPIL4, ARMC8, MFAP2, STMN2, LRRC49, NDUFS4, ENPP4, COPS2, TAF5, UBE3D, CEP85, SSX2IP, CCDC18, MAGED4, TGFBR3, NAA25, GABRB3, ZNF684, RSPH3, RNF138, TMEM97, FAM133B, SNCG, PHOX2B, SLC17A6, PSD3, IVNS1ABP, SLTM, LIN28A, DNAAF10, BLOC1S6, PRC1, PTRHD1, HMGCR, RBM48, MIS18BP1, CACYBP, PRELID2, TTC32, JKAMP, RIMS4, PDE3B, PDCD10, CEP63, RPP30, COL4A3, C17orf75, GCLC, SLC8A1, TRPM3, ATP5MG, KIAA0825, PWWP3B, LACTB, ZNF471, PRMT9, TMEM168, CDC26, SLC35D1, CDK1, S100B, ENPEP, KRABD2, EPC2, C2orf69, CYP39A1, ARRDC3, YAE1, LYRM2, FUBP1, L3MBTL3, ZNF639, CDK17, RO60, PPCS, SKA3, MPHOSPH9, ZNF675, ALKBH1, KRABD5, GUCY1B1, NIN, SYCP2, ATP11C, CDC14B, FAM234B, SUPT20H, EXTL2, TTC9, HSBP1, IFT70A, C3orf38, BAG4, ZNF280D, CEP126, CEMIP2, PRPF18, TAPT1, TET2, DEK, ANKMY2, GNL2, DBF4, SNTG2, RANBP3L, HNRNPCL1, FGFR1OP2, OARD1, RPL22, ZNF569, GORAB, CEP162, GABPB2, PRKG2, RCN2, NUDCD2, SNX24, ASCL5, VEZT, RAVER2, CEP55, NMNAT3, SOX6, SPOPL, RNASEH2B, CCDC150, MEAF6, MRPL39, SEC11A, ALG10, UBE2D1, MAGED4B, RPA2, SPATA7, RMDN2, TMEM196, ZBTB33, NODAL, HYLS1, SRRM4, PPP1CC, CCDC186, ZNF790, TXNL1, AP5M1, MED21, GET1, LRRC1, YEATS4, OR56B4, SLC18B1, SLC39A8, CCDC88A, PURA, KIF14, H2AC14, KIF16B, MARCHF11, AMPH, DEPDC4, XRN1, DEPDC7, OTUD7B, GLO1, OMA1, ST7, PTGER3, NT5C3A, PRKCB, MAD2L1, RPL39L, SOD2, ODR4, MMD, PTPDC1, METTL18, STK26, MED7, GALNT8, MED6, ZYG11B, TLCD4-RWDD3, AGTPBP1, DACH2, DUSP12, LSM11, EDEM3, SNX7, NR1D2, INTS13, NR6A1, RPS6KB1, MTMR7, TRIM48, PUS3, FDFT1, MRPL50, SLCO6A1, AMN1, CPPED1, TRABD2B, HFM1, BLOC1S2, TDP2, MAL2, CDH23, ORC3, MTREX, MEI4, RHD, SULT4A1, DMRTA1, ZNF143, TBL1XR1, ZNF813, PELI1, LHFPL1, NDUFB5, ERCC6L, ECT2, SSBP2, N4BP2, GALNTL6, EXOSC9, BCAS2, C9orf40, APELA, RSRC1, H1-0, DNAJC21, HSD17B4, METTL14, RUMY1, RALGPS2, SEMA6B, FNBP1L, RACGAP1, ARHGEF9, ZNF577, CDK11A, CFAP20DC, GPRC5C, STARD5, PANK3, OBI1, SFR1, NSMCE3, IFT81, TXNDC12, KIAA1328, PHF20L1, GSKIP, RAB3C, MRPS14, HDX, TTK, AKAP7, MTO1, ZMYND12, SEPTIN10, HECTD2, C11orf96, POU3F1, MMP12, INTS8, ELP4, H2AC18, ANGPTL3, LTN1, MSL3, ZNF501, HIBCH, NUDT6, SATB1, TFDP2, ZNF92, ZNF625, ZCCHC8, ADAMTS6, ANKRD49, PRPF3, UXS1, PRPF38A, KIF27, SLC60A2, SP4, ELMOD2, DGKG, ACSS2, CPVL, DCTN6, ZNG1B, TMEM243, EIF2S3B, IDI1, PUS10, KCNN2, ZNF286A, LRATD1, GDAP1, VAMP4, ZNF22, CEP70, DPM1, PABIR1, STMN1, RSRC2, ENY2, GAS1, ULBP1, CREB1, FAM229B, GPHRB, DMXL2, DNAH14, GEMIN2, LGALSL, APBB2, KCNAB1, DNAJC15, FBXL3, ARL5A, MET, C4orf46, SLC9A6, NACA, HDIP1, NEK7, CCT2, TGDS, MTIF2, MRPS31, FANCM, EBLN2, UAP1, PDE4B, KBTBD8, BIRC2, LONRF3, SCAND3, TMEM74, PEX7, ANLN, SAYSD1, PROK2, SPRYD7, SRBD1, ABRACL, KIF2C, ZC2HC1A, WNK3, MAP3K13, GLMN, CAMTA1, CDH8, RAD17, NKIRAS1, CD200R1, THUMPD2, LEMD1, NFXL1, CCDC66, OR56A1, TSPAN13, PFDN4, UBE2D3, ANAPC10, TTC14, ST7L, MTFR1, SMTNL2, CEP350, TAF9B, PPP2R3C, SAAL1, G2E3, PTGR1, MRPL46, PRTG, CDC14C, TTC39C, GOLPH3L, INSIG2, ZNF226, TSLIG1, PDE1A, MAGEA4, ZDHHC13, OTUD3, LGR4, FSIP2, TIPRL, FGF14, MED17, CYCS, ZMAT4, BORA, RNF150, SEC22A, CZIB, CCDC121, ADH6, CREM, ZBTB37, RIOK3, COQ5, LTV1, LSM6, PIERCE2, NBPF19, PPIE, POLK, PPFIBP1, ARMC2, IQUB, TMIE, LRRTM4, PTTG1, FAXC, BET1, HEMK2, GLYCTK, EED, TEF, RABGAP1L, CKS1B, H4C12, TSEN15, TPMT, PSMA6, ALG6, EIF4E, EHHADH, COPS4, ADAT2, H2BC3, PRPSAP2, ZNF766, TYW3, DPH5, OR52E4, RGPD6, PSTK, ZNF562, TENT4B, IAH1, RPL17, MTIF3, HSD17B7, PPIH, ZSCAN23, AP1AR, ZNF558, RIC3, CCP110, EFCAB7, C18orf21, H3C14, BBIP1, ILF2, DCPH1, NFU1, KLHL7, MIER3, HNRNPA1L3, SETD3, NUDT10, PLK4, PACRGL, IFT20, ZNF550, CRYBA1, AAGAB, ZFP1, SASS6, SH3BGRL, ZNF613, PNMA3, HMGB2, ZNF184, HABP4, B4GALT6, PBX1, CKAP2L, NREP, USP15, STYX, ZCCHC10, ERI2, BUB1, JAZF1, CHORDC1, RCAN3, TMEM135, PPA1, C1orf174, XCL1, RNGTT, RASSF8, LINGO2, ZNF215, TMEM38B, C12orf60, CDCA7L, CDS1, SFT2D1, NUP35, EMC2, GRK3, TMEM132B, PRIM1, MAP2K4, ZFYVE9, WDR5B, FASTKD3, KLHL20, ATAD2B, IRX6, ZNF880, LUC7L3, CEP15, LZIC, BCLAF1, CYP19A1, NELL2, MSANTD2, GSPT2, LLPH, ZBTB14, SUMO4, MAP3K7, TBPL1, MRPL30, TBC1D3E, SRGAP2B, ZNF12, NUBPL, GLDN, BLZF1, COQ3, PDSS2, ATP8A1, MYNN, EIF3M, NDUFA5, CDADC1, C15orf61, CDC40, FZD1, ING3, TMEM68, SHISA3, CNOT2, RGPD5, PLAGL1, DCAF17, ZNF649, FRMD4B, UGT2A1, KLHL31, PPP2R3A, ZNF214, NUF2, MIB1, KHDC1, IQCB1, HMGCLL1, PMS1, PRIM2, KLHL15, IRAK3, TNFRSF19, KDM5D, MND1, PDCL, SARNP, RLIG1, AK9, EIF3C, ZNF730, CPEB4, XKR9, ZNF615, NFYB, NT5DC1, SRSF12, PALM2AKAP2, GTF3C3, MEIOC, RAP1B, ADPRM, TATDN1, NPPC, CEP152, GALC, EPB41, CRYZ, PAPPA2, EPB41L4A, LRAT, SMC6, PPM1H, RBMX2, AFTPH, ZSCAN20, RSPO1, CEP41, SREK1IP1, OLA1, TNFAIP8, CBR4, NBPF1, ZNF260, PAPOLG, ATRNL1, CCSER1, BBS7, UQCRB, WDR70, CEP57, LRRC34, MAPK8, MRPS33, AASDHPPT, ZNF407, MIOS, KPNA5, ZBTB11, CCDC138, CCNG2, CFLAR, XPA, AP4E1, BOLA2, ZNF776, CYP7B1, SMCO4, QTMAN, ZFYVE16, DHX29, TMEM167A, P2RY1, METAP1, COMMD3, STX7, TAF1B, NECAB1, CMTR2, ATE1, RGS2, CRABP1, NR2C1, DCK, OPA1, ATXN3, LRRC61, CEP20, POC1B-GALNT4, MRFAP1L1, TRIP11, KIZ, STK39, CYRIB, SESN3, DSC2, NOP58, SPIN3, RSBN1, BTBD10, SMIM18, SNX2, FMO4, CEP57L1, LRCH2, MAGOHB, UMAD1, AMER2, FER, PLAG1, PPM1K, LIX1, POLR3F, EGFL6, SEMA3D, ARSK, SNRPB2, IBTK, MAP3K8, POC5, ZNF480, NDC1, TPRKB, APPBP2, GOPC, MIX23, PABPC3, NEBL, TAX1BP1, USP44, EXO5, KLHL8, RHOT1, TIGD2, NDUFA6, SRSF11, COP1, MRPS22, ZNF141, TMTC2, ZNF879, RFK, CEP83, GPATCH1, ZNF383, TENM1, RLF, OTUD7A, TBCA, KBTBD7, IRAK1BP1, CENPH, ZFAND6, HNRNPR, SNX6, RBM43, CYP2R1, AP3S1, HAUS3, RBM45, TBCK, SLC25A33, CENPC, PIK3R3, DLGAP5, ARB2A, VPS36, H2AC21, ST6GALNAC5, TLCD4, TYW5, NOL11, LNP1, METTL21A, WDR89, KNSTRN, FIRRM, RORA, ATL1, TAF7, WSCD2, MMP3, PEX1, TRIQK, USP51, TRIT1, ZBTB41, SENP8, GPBP1, ROBO3, PSMA4, TRAPPC6B, LIN28B, ABCA5, KIAA1586, SCML2, TMEM42, PAQR9, ZNF468, STRBP, GPN3, FKBP3, NLRP2, SCLT1, NDUFAF2, DLGAP1, S100A4, CRTAC1, RGS17, KIF3A, BLACAT1, BEND4, INTS6L, SLC30A8, TTC4, ECHDC1, DYNC2LI1, PDE10A, SYDE2, PSMC6, LRR1, RAB23, ZFP30, BBS9, ADARB2, LIN9, NAALAD2, GRM3, MAGOH, LRP11, CCNT2, SUGT1, NBPF12, FOXN2, SLC16A10, GDI2, PLEKHF2, CCNC, BMP5, PI4K2B, GPSM2, ZNF717, PRKAA2, KLHL9, ZNF225, ZNF530, TUBD1, ZNF230, COMMD8, PCGF6, HBS1L, CKAP2, GSTM3, MAGEH1, NRIP3, SLC2A13, NUDCD1, TAF12, ANAPC16, RPF1, LSAMP, YOD1, ZNF211, ZBED5, SMARCE1, FGFR2, PRDM5, PPP1R3C, ARL6, EIF3CL, ING2, PPIG, TRIM2, FCHO2, CIAO2A, NLGN1, SWT1, SNIP1, MNAT1, TM2D3, MTERF1, ORC5, POTEI, THAP12, POGLUT2, C10orf88, NTS, APIP, ZNF418, CACNB4, ATP5F1C, APLF, CCDC181, CDH7, DENND1B, ULBP3, LAMA1, CAAP1, C11orf58, SLC25A27, ST6GALNAC3, ANAPC4, CLEC18B, ZUP1, HAT1, PTEN, TNNI3, QRSL1, EDRF1, TEX9, NAA16, ZSWIM5, GEMIN6, TUBE1, RIOK1, ICA1, PCCA, SMPD2, RARS2, CLVS2, SESTD1, ERCC8, SLC19A2, TMEM45A, CREG1, PTBP3, SCUBE1, NUP58, FAM216A, ZNF322, RBPJ, IFT74, PLEKHA8, RAD51AP1, DNAL1, CENPE, BCLAF1P2, ASF1A, GJB7, LYSMD3, FBXW7, TMX1, CCDC59, CRYGD, ZNF281, CDKN1C, C19orf81, ASPM, MDGA1, ZCCHC7, MACIR, SLC25A40, FBXO5, SHCBP1, GRID2, FDPS, NMBR, NBPF11, TMBIM4, UBE2V2, B3GALNT1, UNC79, ZNF33B, HNRNPLL, KPNA2, AZI2, PRKAB2, NUP107, RNF168, CWF19L2, ZNF610, BEX5, CCNG1, PPP4R2, WBP4, ZNF155, ZNF616, PCDHGB5, STXBP5L, ZSCAN9, LIN7C, TMPO, TMA7, PHIP, MRPS18C, CHIC1, SATL1, RAD1, SLCO1B1, SNW1, PRKAG2, RPA3, UFD1, XCL2, LPGAT1, PPP2R5C, HMGCS1, TXNDC16, TCEANC, DCUN1D1, SNRNP48, MRPS35, FGF13, NACA2, VCAM1, LZTFL1, EPHA3, KCTD6, VCPKMT, TAS2R46, FLRT3, KATNA1, KLHL27, SNX13, EXOSC1, ZNG1F, PIGP, SNCA, GPATCH11, PLGRKT, KCNH7, C8orf76, METTL24, CGGBP1, PCDHGB4, STIL, TBC1D7, MITD1, REEP1, PABPC5, BBX, COX7A2L, GTF2B, GCNT4, TOX, HYCC1, FAM227B, KNL1, CENPQ, TMSB4Y, RUBCNL, INTS6, CCDC91, EIF5A2, SGO2, DSC3, PTAR1, FBXO30, GPR143, ARHGAP44, NUDT12, A1CF, LIN52, B3GAT2, LIPT2, SCFD1, CDCA8, CWC22, ZXDA, DNAJC28, NSA2, RASSF2, CEP43, BUB1B, KIAA0408, NGDN, SLC35F5, PIAS1, KIFAP3, MED31, TIMM17A, CCT6B, ACTL6A, ZNF624, PREX2, IER3IP1, AURKA, KRIT1, ABCE1, MAPK6, ATF2, ZNF724, DDX47, ATL2, SCYL2, ZC3H15, TMEM182, RAB33A, ZBED8, SLC2A1, NDUFAF5, THNSL2, H3C15, ATP1A2, AFG1L, CYB5R4, ASTN1, TCP1, SERPINB9, EIF2B3, TPTE2, YPEL2, BTBD3, UFSP2, ZNF678, ZNF292, TMEM14A, IGSF11, NGLY1, RBM8A, CCDC117, RAB8B, BLOC1S5, CSMD3, TMEM167B, CHD1, PAIP2B, SAMD12, MPP7, ZNF567, FKBP1C, CEP76, SUCO, TNFRSF21, NUDT4, MICU3, CEP192, SPINK5, VIPR2, USP3, ZNF140, ZNF845, ISOC1, MIS18A, DICER1, FOCAD, CDKN3, OTULINL, PPID, GCA, ZNF280C, TMSB15B, ANKRD13C, CASD1, NXPH1, ACADSB, PLRG1, ZNF277, PTBP2, ETAA1, CARNMT1, CCDC148, RANBP17, GMFB, C3orf80, CEP78, MIA2, POLR3GL, FGD4, GASK1B, CAMK4, TEX30, ARFIP1, FANCL, DNM1L, MEGF10, RGS7, SLC12A2, ZNF711, COPS3, GPR17, RFC4, RPS6KA6, ABCB1, SYT4, WDR48, CDK19, POMC, HAUS1, CNTRL, RUNDC3B, CLP1, CCDC33, CEP19, ARG2, ACTR3C, ZNF287, DEPDC1B, FAM221A, RPF2, APPL1, SLC6A1, NMNAT1, ZNF112, CADPS, TMEM150C, UBE2E2, RBM18, TBC1D31, PCDH11X, H2BC12L, NUP42, GTPBP8, ZBTB35, LINS1, EID2B, PRKRA, TRMT13, COX16, PKIA, MAP3K9, NUP37, KCNK5, PLCL2, FREM1, USP6NL, GPHRA, SLC25A51, SGIP1, PCDH18, UQCRH, PLS1, PIGA, SHLD3, RSL24D1, RUMY4, PATJ, OR56A3, ATP6V1D, LIN7A, ZMYM2, LMO3, CENPI, ZNF605, SP3, HMGN3, FXR1, KIF12, MCCC1, ZNF823, RPP14, RAB28, TSTD1, H4C14, C5orf34, R3HCC1L, HCFC2, PTS, ASB3, MLLT3, HS6ST3, CSTF3, ESF1, TMSB15A, AHI1, CHPT1, ZNF677, STK17B, TMF1, ARHGAP20, FUT9, CLOCK, METTL17, CSNK1G3, CD200R1L, ZRANB2, RIOK2, POLR2K, CEP135, MBIP, CCT8, MPHOSPH10, ADGRL3, NEIL3, TMEM237, CLGN, ANKRD6, NMNAT2, TNFRSF17, TUBB8, PKP2, SCP2, ERVV-1, SCYL3, DNAJB14, PIP4P2, ZNF181, GPR63, PDE7A, CTNNA3, UFL1, PSMA3, GPALPP1, SHOC2, KCTD16, C9orf72, CADPS2, TUT4, RAB6D, ANO2, TAS2R31, THG1L, SPDL1, HP1BP3, TDRD3, CCNA2, ENSA, LMX1A, FBXO22, USP33, PHACTR3, DNAJC12, CGRRF1, ZDHHC17, ZCCHC18, SYF2, USP1, MRPS9, NDUFAF4, RIMS1, PCSK2, AASS, MYO3A, ONECUT2, CAMKV, SPAST, NTAQ1, FAABTP, TRAPPC2, FGF12, MICU2, BTF3L4, SNRPE, NHLH2, NET1, ZNF627, FBXO43, BORCS7, CD46, ABRAXAS2, BARD1, SAMTOR, ARID4A, LRRC40, SUCLA2, EIF2A, MAP3K4, LRIF1, ST3GAL6, SLF1, TRMT5, PDIK1L, HENMT1, PANK1, SOCS6, IL1RAPL2, CCDC34, TWF1, NAP1L2, GPR19, FGD6, TACR3, MTRF1L, TRUB1, MRPL13, BEND5, SLC22A15, DRP2, TAFA4, TRPC3, FABP3, EPC1, SOBP, TESK2, PNRC2, KCNJ12, DNAJC27, ART5, SMIM10L2A, DTWD1, NSMCE4A, ESCO1, RTN4RL1, PTPRO, FAM217B, ACADM, C4orf33, RAB6C, USP12, PYROXD1, SP140L, CMAS, UCHL5, BRINP2, RBBP8, RFX6, C14orf39, PTPN13, ZNF699, IL33, TRMT10C, RSBN1L, TMEM176A, TAS2R20, PCDHA3, ST8SIA3, ABHD13, H2BC14, FAM162B, SLC35A1, SH3GL3, LCOR, CNTNAP3B, ROR1, SNAPC5, MLH3, ACOT2, PKP4, DOCK4, SCAPER, GPRC6A, MECOM, STRA6, PLXNC1, C10orf105, ZNF121, USP17L7, SERAC1, DYNC1LI1, TAS2R50, GSTCD, MTBP, CUL5, SLC29A3, RICTOR, PRRG3, NANP, RBM27, PDE5A, ASAH2, BRIX1, DCLRE1C, F11R, NAA30, SLCO5A1, ZCCHC4, CLK1, RAD54B, RPSA2, TRMT11, DLG1, ZMYM5, RPGRIP1L, KDM7A, IMPA1, SMCO3, SLCO1A2, ZNF467, MRPS28, PNMA6A, CACNA1E, ZNF540, SQLE, TOPORS, CCDC192, RAPGEF6, DUSP11, SUV39H2, KIF18A, TMEM161B, IFNGR1, AKAP3, TRMT10A, TVP23B, ZIC5, OLFM1, SETSIP, TADA1, GEMIN8, METTL25, BUD13, SVBP, XKR4, BTBD17, TTN, HMMR, IFT56, USP45, CDH10, POLB, PIBF1, BRCA2, ARHGAP5, CNTNAP5, PAK5, GBE1, DOCK7, C1D, ELAPOR2, TRIM59, DEPDC1, SMIM8, NEK3, TAS2R19, SSB, SCUBE2, DAAM1, PID1, PTPRM, NDST4, DPP10, WRN, MED8, TEX10, PGM1, STXBP4, UST, ARHGAP19, LIPT1, PIGM, ZNF785, NXT2, SCOC, MEIG1, TMEM229A, CENPW, MOCS2, CDKN2AIP, SENP7, GIN1, GBA3, CASP8AP2, THUMPD1, FGF10, TSPAN19, C1orf74, RNF146, ETNK1, ZNF681, RBL1, HDAC2, ANP32E, CENPL, SERPINI1, IGSF5, CLEC18C, FSD1L, DNAJB4, QPCT, WARS2, CLEC18A, PIP5K1B, BBS12, ZIC2, LEMD3, PPM1B, TSPAN12, HDHD2, CSRNP3, RNF139, MPPED1, SMAD5, IRGM, SGCE, PEX2, AP3B1, UIMC1, PTGFR, STEAP1, STARD4, MTMR6, MASTL, TBC1D19, PYGO1, SMN1, ZNF654, THAP9, TFCP2, PARPBP, PSMA2, SLC7A3, RPAP3, MTX2, SEC61G, GTPBP10, PCMTD1, RWDD4, AIM2, USF1, SYT16, NSUN3, PPP4R4, LYSMD4, PSMD10, RMP64, TMEM183A, MTCL3, KATNBL1, RPRD1A, ABCD2, NUP43, TIMM21, KCNT2, ATF7IP2, CCDC77, SHPRH, LACTB2, AFG2A, TRIAP1, MRPL35, EEIG2, COX8C, DNAJC19, TTC33, DOC2B, DSE, UBA5, ZBTB8B, N4BP3, SPSB4, CFDP1, RPS29, PKIB, CNTNAP2, SLC25A32, MEIOB, ZC3H11B, H4C11, CAMKMT, UBE2W, GPC5, ADCYAP1R1, ZFP14, KLHL28, TM2D1, SRSF10, CHFR, MRAP2, ATG12, OR52E5, SDHAF3, YAF2, RNLS, CROT, MACO1, ZNF30, AGR2, THSD7A, FILIP1, USP16, ZNF23, NAP1L3, CDH18, NFYC, HIKESHI, GRM1, EYA2, RPP38, PALS1, AGMO, DYNLT2, NDST3, DGKE, USP47, HOOK1, PPP1R12B, CNEP1R1, OR52L1, GPR137C, AK6, TPRG1, ARL14EP, RP2, ZNF804A, BRAF, GABRG2, THOC1, MBD4, PEX3, RNF152, ZNF420, SORL1, OLFM3, EEF1E1, NKAIN2, SUMO2, MMS22L, HARBI1, GPR27, H3-5, NME7, CCDC126, ZNF223, DENND6A, TMTC1, MCPH1, ISCA2, ZNF273, ABCG2, MTRES1, SLC67A2, XRCC4, GNAI1, AMMECR1, UTP11, DORIP1, VTA1, DNA2, MB21D2, MKKS, ZFP37, PDCD2, HERC3, BNIP1, MRE11, LSM3, CA5B, GABPB1, TOP2A, CETN3, CKS2, PDGFD, NDUFB1, CENPVL3, MRPL48, MASP1, COPG2, RDH14, POTEF, CCNJ, PWP2, MTMR12, ZNF300, VPS54, COG6, SCAMP1, SPCS3, MAP2K6, ITGAE, STXBP3, ZBTB8A, RIMKLA, KCNK10, NPM1, AGL, PCDHGA8, EXOC5, DOCK10, GATD3, ZCCHC9, DOP1A, OPRK1, DUSP19, KIF11, CWC27, SESN1, PAX5, CCNB1, AMD1, KLHL14, MZT1, SLC24A3, DGKB, CALCB, ZNF180, GRPEL2, DMD, MOB4, ZNF285, LRRC19, CLK4, XTBD1, CCDC7, GPAM, CCDC171, ACTR6, MAP10, H2AC19, ZBED6, PRR5, CFAP298, VPS45, ARHGAP30, SC5D, REPS1, PLCXD2, SHISAL2B, DIMT1, PIGC, CRPPA, CHD1L, CEP97, RORB, RARRES2, CPAP, SS18L2, MMRN1, GJA5, SKA1, SLC44A5, DCLRE1A, ZNF518B, CISD1, ALG9, GYPE, CCAR1, TCEANC2, PLEKHA1, STRN3, SPICE1, NEUROD4, RNF175, CEP85L, MRPL22, RBM39, SLC16A14, IFT52, TTF1, DHX35, BMP3, EPHA4, CCDC169, GRIA2, SERINC2, GK, KIF19, DCP2, IFT88, HOXA2, RUMY3, FGGY, C9orf85, MIER1, POLE4, ZC3H8, CDC7, ZC3H11A, MMADHC, TMA16, NPIPB15, TRMT1L, PRPF38B, MTF2, CIRSR, SCN7A, FAM133A, STX6, LRGUK, MINDY3, ZNF248, RABIF, C2orf76, NKAP, RNF2, TTC21B, NOG, UTRN, NARS2, MVK, CNOT7, CDC42SE2, OXR1, AUH, KIF23, SYT2, TXNDC9, LCA5, ACVR2A, FSBP, MAT2B, TMEM242, TBK1, ANKRD18B, TANGO6, ZNF391, TRHDE, GOLT1B, CAMK1G, MRPL47, SYT14, UHMK1, POU6F2, LRRC28, GPR151, SYT9, SCN4A, ANO3, CEP44, KLHL1, C2CD5, HPCAL4, PCDHA2, SAXO6, MTRF1, POU2AF3, GTF2H5, KIF15, SLC1A2, PDE2A, MCTP1, B3GLCT, HSF2, NDRG2, BBS2, STXBP5, ARL5B, JAK2, ZMYM1, PABPC4L, MRPL1, SEC11C, LGR5, DNAJC1, DUSP22, MMAB, GULP1, THNSL1, EMB, MED23, KIF20B, RAB32, SSBP1, ADAMTS19, LDAF1, ICE2, CDK8, RFTN2, XDH, CENPS-CORT, ARMC1, SAMD5, MAP3K5, WTAP, ZNF197, NMD3, LDB2, SGO1, CDC14A, JAKMIP2, EIF1AY, DBX2, USP50, SNRNP40, ITGB3BP, FARS2, ARL4A, PPP3CC, ZNF419, FLVCR1, ENPP2, INTS12, ORC4, AK4, THAP5, SAP30L, TBP, PIGN, PRMT8, EIF4E3, ZNF461, ZWILCH, RASGEF1B, DCHS2, NAP1L1, VASH2, DR1, PNISR, PEX13, ACAT2, ABRAXAS1, ZNF432, GABPA, FAM184A, ZNF415, PPP1R1C, RTTN, CFAP210, THAP1, ZNF24, PIGV, DNAI4, ERVV-2, GMEB1, HJURP, OTX2, EXOSC8, INSIG1, BDP1, ZNF267, HSPA14, PTPN4, ABHD17B, CDC42, CDKN2C, NAE1, TERF1, ZNF738, FIGNL1, CTH, SERBP1, ZNF268, DDX20, ZNF136, ZBTB24, IAPP, RCHY1, MYO1D, NCAPG, ELAVL2, PAK3, CNKSR2, PBK, RTN4IP1, BKGD, MAP9, TFRC, MITF, TAF1D, CRYBG3, IGSF1, C1orf21, AJAP1, ULK4, ZBTB26, RBM41, CSNK2A3, FIG4, XPR1, EZH2, FAM204A, FSTL5, ZNF888, N4BP2L2, LGI2, EIF3E, INTU, LSM8, SPINT2, KATNAL2, GPRIN3, SMC4, RASSF9, MSR1, SORCS2, HSD17B11, KCNB2, MELK, CXCL5, PPP1R12A, NUP54, IPMK, ZDHHC20, PRORP, TSPYL5, PGGT1B, PELI2, ATP10B, RWDD2A, CEP112, TOGARAM1, NDC80, ODAD2, KLHL2, ZBTB6, B3GNT5, CRBN, ANKRD46, VBP1, PCDH11Y, HYCC2, VRK1, VEPH1, ODF2L, RIPPLY2, DNAJA2, MRPL42, ZNHIT3, TRIM13, ANKRD31, CCDC15, RPS27L, CTDSPL2, POC1B, FBXO3, PPIP5K2

Column: 41467_2021_24391_MOESM4_ESM.xlsx-Figure_S7e-Genes_used_for_the_heatmap_in_Figure_S8e
Caption: NPCs displayed massive transcriptomic changes with thousands of transcripts both up- and downregulated after SETBP**1**  Dataset 1
Genes (105): MLLT11, PTPRZ1, HSPA5, TUBB3, RAB13, TMSB4X, APCDD1, DCX, YBX1, CFAP126, BICD1, TPPP3, TPT1, PAX6, RTN1, TCF7L2, DST, IGDCC3, CA2, NR2F1, SOX11, MRPS6, PCLAF, H4C3, CIMAP3, CDC20, S100A6, HMGB2, CFAP90, STMN4, KIDINS220, ARF4, SFRP1, FTL, NHLH1, CDH2, CFAP276, FTH1, HMGN2, MSX1, APOE, MAPT, MKI67, CRIP1, TRPM3, GINS2, FGFBP3, MYT1L, TPX2, SFRP2, PTTG1, HTR2C, ATF5, NR2F2, KIF5C, CCND1, CCNB1, TOP2A, ID3, TAGLN3, CXCL14, SLC3A2, SLC5A3, TMSB10, HELLS, MAP1B, CCND2, DLK1, KRT8, VCAN, NASP, GPC3, ANXA1, NSG1, STMN2, NEFM, WLS, KPNA2, NFIB, GNRH1, DDIT3, CENPF, WNT2B, CLSPN, EOMES, TPBG, TMEM59L, NES, CFAP144, BIRC5, GAPDH, DDIT4, VIM, RSPO3, SOX2, TUBA1A, TUBA1B, RPS8, NFIA, PCP4, PCNA, TYMS, UBE2C, WNT4, TTR

Column: 41467_2021_24391_MOESM7_ESM.xlsx-Primers-Primers_for_RT-PCR
Caption: regions. These sites were amplified by genomic PCR (primers are listed in Supplementary Dataset **4**)  Supplementary Data 4
Genes (29): DYNC1H1, SPP1, PTEN, EGFR, ADM2, DENND6B, ADORA1, BCL11A, CCND3, IL1B, NELFCD, MYC, IL1R1, FOS, CCNG1, CCND1, BSG, DLK1, EPHB3, AKT2, HAUS6, C1S, CDHR4, CDK4, CSF1, RAMP1, SETBP1, CDK5, SET
